Paper: PMC3944024
Gene lists read by software from the paper's tables and supplementary files (Rummagene). Names were converted to human gene symbols, whatever the organism studied; row order is not kept.

Column: pone.0090408.s003.xls-Concordant-Gene_symbol
Caption: The CORD output files for CDKN2A, VIM, and MYOD1 are included as File S1, **File S2**  An Excel file (VIM.xls)containing the CORD results for VIM using the following settings: human and mouse experiments used, p value of less than 0.01, fold change threshold of greater than 2, tissue comparisions included, and the minimum number of samples per experiment is 3.(XLS)  Click here for additional data file
Genes (230): VCAN, TSPO, ITPRIP, MRC2, CASP12, TIMP1, PDGFRB, MDFIC, VIM, TGFBI, MMP2, LIMS1, PALM2AKAP2, FZD2, LTBP1, SVEP1, MFGE8, P3H3, GLIPR2, HTRA1, EMILIN2, RRAS, MSRB3, NID1, LOX, FGFR1, FBN1, LUM, ANTXR2, LRRC8C, CALD1, PLSCR3, ACTA2, TIMP3, FSCN1, AEBP1, RALB, BMPER, AKAP12, GPX8, THBS1, ARPC1B, TMSB4X, TAGLN, PRRX1, CAVIN2, MSN, PTX3, LGALS3, TIMP2, COL4A2, TPM4, ETS1, TM4SF1, BNIP2, AMOTL2, EMP3, COL3A1, ADAM12, KCTD10, FBLN1, COL11A1, S100A6, COL4A5, ADAMTS1, SFXN3, MGP, ECM1, NOTCH2, IGFBP6, WTIP, CAVIN1, PLA2G4A, MCAM, MAP4K4, CRTAP, JDP2, POSTN, LGALS1, COL1A2, GASK1B, MMP14, OSR1, SRGN, LHFPL6, NRP1, CAVIN3, TLR4, WIPF1, F2R, VCL, EHD4, WWTR1, CD44, DAB2, COLEC12, CTSC, PCDH18, AXL, SERPINE1, CTSK, FRMD6, ANXA3, MARVELD1, ANXA5, B2M, LAMC1, RUNX2, CSF1, CCN1, MXRA8, CMTM3, RAB34, KLF6, TRIP6, IFITM3, TGFBR2, CNN2, RPL13, PDLIM4, SLIT2, DSE, PLAUR, TWIST1, CAV2, CALHM2, TGFBR3, GYPC, GLIPR1, CDC42EP3, FN1, RCN1, CAV1, COL1A1, LOXL1, LRRK1, FZD1, KLF2, S100A4, ADGRA2, LAMB2, JUN, OGN, ANTXR1, ANXA2, EMP1, CCN2, TGFB1I1, THBD, DRAM1, SPARC, FIBIN, PDLIM2, ACOT9, BGN, TMEM43, ZEB2, COL6A2, TLN1, MICAL1, IGFBP7, DDR2, CD248, RBMS1, PDPN, ADAMTS5, ANXA1, PTGIS, KLHL5, COL5A2, ELK3, COL8A1, LTBP2, GNAI2, PLEKHO1, MYADM, LAMB1, EFEMP2, ZEB1, FCGRT, CAPN2, ARHGDIB, THBS2, BNC2, FKBP10, MYL12A, TNC, CCDC80, COL4A1, S1PR3, CAPG, PDGFRA, RBMS2, SGCE, FAP, PTGS2, DCN, SERPINH1, GNG11, RHOJ, PROCR, TMSB10, ZFP36L1, FKBP7, GSN, TPM2, PMP22, HACD4, PCOLCE, SRPX2, WSB1, SLC12A4, SCARA3, LPAR1, GNB4, RHOC, CDH11, FSTL1, BICD2, FXYD5, MYH9, CRISPLD2, RCN3, SLC25A24, RFTN1, COL6A1, TMEM123, TUBB6, GJA1, ITGB1

Column: pone.0090408.s004.xls-Concordant-Gene_symbol
Caption: files for CDKN2A, VIM, and MYOD1 are included as File S1, File S2, and **File S3**  An Excel file (MYOD1.xls)containing the CORD results for MYOD1 using the following settings: human and mouse experiments used, p value of less than 0.01, fold change threshold of greater than 2, tissue comparisions included, and the minimum number of samples per experiment is 3.(XLS)  Click here for additional data file
Genes (260): CHRNB1, MYH7, SLC25A4, AK1, TMOD4, AGL, TNNC1, PDLIM3, PHKG1, NEXN, SLC25A12, LMCD1, ANGPTL2, ACO2, KLHL41, DNASE1L1, MYOZ2, CDH15, ASB15, RYR1, CAP2, MYH2, TPM1, COL19A1, HJV, FKBP3, NFIX, ANKRD9, MAPK12, UBE2G1, BZW2, MOSPD1, PABPC4, MYOM2, MEF2D, DDIT4L, HSPB3, MAST2, ADSS1, STAC3, TCAP, PALMD, ADCY2, ASB5, IPO13, PRRX1, PPP1R14C, GYS1, SHISA2, BAG3, TNNT3, TNNC2, TRIP10, FABP3, AMPD1, SNTA1, TNNT1, NDUFS1, PRKAA2, BCL6, MYL11, VGLL2, FBP2, HRC, EYA4, SIX1, ART1, MYOZ1, MEF2C, PITX2, NDUFB10, TMEM38A, CACNG1, SCN4A, CDH13, UBE2B, MYOM1, ATP2A1, PACSIN3, NDUFS7, ADSL, RRAGD, CARM1, SIX2, UBE2D1, ACYP2, CACNG6, PGM1, TRIM54, ZNF106, PDLIM7, SGCA, MYBPH, THBS4, FYCO1, GADD45G, DNAJA4, SH3BGR, FZD9, VAMP5, KIF1C, ASB2, NIPSNAP2, MRPL33, PADI2, SMARCD3, HOXC10, CACNA1S, ITGB1BP2, FNDC5, TCEA3, CAMK2A, DES, PYGM, PKIA, POPDC3, RAPSN, TMOD1, MYOG, MDH2, TNMD, PHKA1, CHRNA1, TACC2, EEF1A2, CASQ2, PRUNE1, ALPK3, UCP3, SVIL, NDUFB9, DMPK, ACTN3, AMOT, MYOD1, CKM, ACTN2, MYL1, UTS2R, ANGPTL1, OSBPL6, ASB10, CASQ1, PFN2, SLN, ENO3, ASB12, SSPN, RXRG, PHLDA3, TBX1, CKMT2, HSPB7, RORC, CHCHD3, SELENOW, ACTA1, HACD1, POPDC2, RPL3L, SLC25A11, HOXA10, SLCO5A1, NEB, MYBPC2, MLF1, P2RY2, DMRT2, HSPB2, VDAC3, COX7A1, FBXO32, SLC16A3, LMOD3, IRS1, DNAJB5, BIN1, NRAP, SRPK3, NFE2L1, DNAJB4, TRDN, SLC2A4, CSRP3, CFL2, SGCG, RHOQ, NXN, CUEDC1, MYL3, TNNI1, PDK4, PRKCQ, NFATC1, COX6A2, KPNA3, YBX3, FHL1, PRKAB2, HSPB8, GPD1, HIVEP2, TNNI2, SCN1B, MYL2, KCNA7, CACNA2D1, AIMP2, DTNA, APOBEC2, ANKRD2, CRAT, CAV3, KCNJ12, PTP4A3, MYF6, FLII, NOL3, NEURL1, VDAC2, ART3, MAP2K3, SYNPO2L, ATP1B4, ASB8, CLCN1, MLYCD, PFKM, LDB3, BTBD1, EBF2, PGAM2, GPC1, ASB11, PLAAT1, SMYD1, JPH1, FIBIN, MYF5, RTN2, TBX15, FEZ2, TRIM7, HOXA9, TUBA8, PPP1R3C, KLHL21, CAPN3, FUNDC2, LRRC20, SMPX, MYH1, SGCB, EGLN1, PDZRN3, CACNB1, PDK2, ANK1, PPP3CB, CORO6

Column: pone.0090408.s004.xls-Discordant-Gene_symbol
Genes (160): SDF2L1, IRAK4, ARPC5, CMTM6, HACD2, PGAM1, EPS8L2, ITM2C, NME7, FADS1, OCLN, BASP1, GNB1, BNIP3L, PLEKHA5, TMED3, TCF21, NBPF14, KRT8, UMPS, NIPSNAP1, ICA1, ODF2, MANBA, P2RX4, SFXN1, LGALS3BP, AACS, PCK2, PGM2, MYEF2, PTPN6, SLC12A7, SLC39A8, PTPRF, SPTLC2, ADAR, CELSR1, MARVELD2, TUSC3, CDK5RAP3, FGFR2, PRKCZ, DSG2, PRPSAP2, CDC42SE1, PAPSS1, DBNL, ZNF544, KCNK1, HYOU1, TCN2, ISG20, SOAT1, EML4, SERPINB9, SPINT2, GALNT7, PRSS8, KRT7, LRRC1, PGM3, CASP6, ACAT2, MEIS2, SH3BGRL2, DAPK1, TJP2, SQLE, GANAB, SLC35A3, FAIM, ETNK1, TRAM1, RAB27A, SLC33A1, PTPRA, F11R, ATP1B3, COTL1, CHKA, PAWR, BAIAP2L1, SLC71A1, RPL3, KIF3B, MARCKSL1, BLNK, SEH1L, MYOD1, SLC25A13, FKBP11, RHPN2, PGRMC1, DSP, SHTN1, PDXK, CLU, TKT, PRPS2, DSC2, COX6A1, PPIB, CGNL1, UGDH, CXADR, PTTG1IP, PI4K2B, PLCG2, CDS1, PLPP2, GMDS, SERP1, SRSF9, YWHAQ, ST14, SNX10, MID1, MYO6, PABPC1, UGCG, BTG3, ACTG1, CDH1, DOCK8, NFKBIZ, NHERF1, RIPK4, SUSD3, CHST11, ID2, ELOVL5, SLC25A5, SPINT1, EPSTI1, MAPK13, GNAI3, DNAJC3, SS18, RASL11B, KIT, KRT18, SLC35B3, RDH11, EDEM1, PYGL, SNX14, ZWINT, FKBP2, RAB8A, KIAA0753, CLDN7, TGOLN2, UNC119, MAP7, JCHAIN, BID, MAL2, HM13, SIPA1L1

Column: pone.0090408.s002.xls-Concordant-Gene_symbol
Caption: of myogenesis. The CORD output files for CDKN2A, VIM, and MYOD1 are included as **File S1**  An Excel file (CDKNA2.xls) containing the CORD results for CDKNA2 using the following settings: human and mouse experiments used, p value of less than 0.01, fold change threshold of greater than 2, tissue comparisions included, and the minimum number of samples per experiment is 3.(XLS)  Click here for additional data file
Genes (89): BRIX1, PIGT, ZNF622, PLK4, RAB11A, HSPA4, PMAIP1, TP53TG3, XPOT, SOAT1, YRDC, RPP40, BUB1B, PDK3, CKS1B, CALU, FEN1, SS18, ZWINT, GNPDA2, CSAG2, BUB1, DNMT1, GTPBP4, MTAP, PCNA, CCNB1, TPBG, PLEKHA3, MCM6, RACGAP1, CD109, ETV4, BRCA2, UCK2, CKS2, ECT2, CDKN2B, ST3GAL4, PYCR1, PSAT1, SMC4, LOX, RHOBTB3, CHEK1, ERH, SRM, ELAVL1, PBK, GNL3, MCM4, BMS1, DDX21, EEF1E1, PFDN6, CCNE1, PLAUR, MCM10, TMX1, TPX2, SLC25A17, MAGEC1, EIF4EBP1, NUP155, RAE1, CDCA3, STC2, H2AZ1, BTG3, NOLC1, RANBP1, EXO1, AREG, CSTF2, CCNE2, MIF, CDKN2A, KIF20A, SEC24D, TIMP1, CSAG1, AURKA, AMOTL1, KIF23, KPNA2, DDX31, PRAME, MAD2L1, TTK

Column: pone.0090408.s002.xls-Discordant-Gene_symbol
Genes (31): CRYL1, FXYD1, MSRB2, SHANK2, MPC1, CBX7, LMBRD1, HAO2, SLC4A4, FGL2, NCALD, PCSK5, GPLD1, DTNA, KDR, NMNAT3, MAP2K6, SLC38A3, NCOA1, ACOX2, MSRA, SERPING1, CDKN2A, SEMA4A, CDH5, GUCY1B1, TMEM38A, ADHFE1, PPARA, PPARGC1A, EMCN
